Paper: PMC8604979
Source: Rummagene, which extracts columns of genes from supplementary tables. Genes are given as human symbols even where the study used another organism, and not in the table's order.

Column: 41598_2021_Article_1467.nxml--Primer
Caption: gene glyceraldehyde-3-phosphate dehydrogenase (GAPDH). The data are presented as relative quantification to GAPDH. Table **1**  PCR primerGAPDHTNF-αIFNγIL-1βCaspase-3NOS2IL-4IL-6IL-10
Genes (5): GAPDH IL10 IL4 IL6 NOS2
